Paper: PMC12364435
Source: Rummagene, which extracts columns of genes from supplementary tables. Genes are given as human symbols even where the study used another organism, and not in the table's order.

Column: rbaf074.nxml-Table_1-Gene_name
Genes (5): COL1A1, GAPDH, BGLAP, IBSP, SP7
